Paper: PMC12668206 (part 2 of 3)
Source: Rummagene, which extracts columns of genes from supplementary tables. Genes are given as human symbols even where the study used another organism, and not in the table's order.

Column: NIHMS2125198-supplement-5.xlsx-S7_J_56CAG_ATAC_seq-Unnamed_3
Genes (714): ACSM1 ACTRT1 ACVR1B ADA ADAM20 ADAMTS17 ADARB1 ADCY1 ADCY10 ADCY2 ADCY9 ADGRG2 ADGRG4 ADI1 AFF2 AGBL4 AGMO AGPAT4 AIFM1 AKAP4 ALCAM ALG10B ANKRD45 ANKRD46 ANKRD7 ANKS6 ANO2 ANO4 ANP32D ANXA2 APLN APOOL AQR ARC ARHGAP6 ARHGEF10 ARHGEF3 ARHGEF6 ARMCX6 ASAH2 ASB9 ATP11C ATP6AP2 ATP6V0E2 ATP8A1 ATXN7L3B B3GALNT2 B4GALT6 BCDIN3D BCL6 BCORL1 BEND5 BEX4 BIRC3 BLOC1S6 BMP15 BRS3 C1GALT1C1L C3 C5orf52 C6orf118 CA4 CACNA2D3 CAPN13 CATSPERE CBLL2 CCDC125 CCDC181 CCDC34 CCDC42 CCDC60 CCDC68 CCM2L CCN4 CCNB3 CCND3 CCNG2 CD177 CD40LG CD70 CD86 CD99L2 CDC42EP3 CDCA7 CDCA7L CDH11 CDH18 CDK5R1 CEACAM3 CEACAM5 CEACAM6 CEBPD CFAP47 CHDH CHM CHMP2B CHRM3 CHRNA6 CHST7 CHSY3 CITED1 CITED2 CLCN4 CLCN5 CLDN1 CLDN3 CLDN34 CLEC19A CMAS CNKSR2 CNOT8 COL22A1 COL9A1 COPS9 COX8C CR1L CRY1 CRYGD CT47B1 CT55 CTNNB1 CTSL CUX2 CXCL13 CXorf51B CXorf66 CYBB CYP11B1 DAOA DCAF12L1 DCAF12L2 DCAF8L1 DCLK1 DCTD DDX53 DENND2A DGKD DGKK DIPK2B DKK2 DLD DLG1 DLG2 DMAC1 DMD DMRT2 DMRTA2 DNAJC13 DOCK10 DOCK11 DTNBP1 DUSP4 DYNLT3 EDIL3 EEA1 EFNA5 EGFL6 EHMT1 EID3 EIF4H ELAVL4 ELF4 ELFN1 ELK3 ELMO1 EMB ENOX2 ENTREP1 EPB41 EPM2A EQTN ETDB ETFA ETS1 EYA2 F9 FAAH2 FAM117A FAM120C FAM133A FAM135B FAM47A FAM47B FAM47C FAM90A26 FAM9C FANCB FBRSL1 FBXO33 FGF13 FHIT FHL1 FMN2 FOLH1 FOXS1 FPR3 FRMPD4 FTHL17 FZD9 G2E3 GAB4 GABRA5 GALNT9 GALNTL6 GALP GATB GCNT2 GEMIN8 GINS1 GK GK5 GLRA2 GLT6D1 GLUD2 GLYATL2 GNA13 GOLGA6L7 GON4L GORAB GPC1 GPC4 GPIHBP1 GPM6A GPM6B GPR101 GPR119 GPR139 GPR143 GPR34 GPR35 GPX1 GPX3 GRHL3 GRIA1 GRIA3 GRIN2A GRK7 H2AP H4C13 HCCS HCK HECTD1 HLA-E HMGA1 HMGB3 HMX1 HPRT1 HRH4 HS3ST4 HSD17B3 HSD17B6 HTR2C HTR7 HYDIN IBSP IBTK IFIT3 IL13RA1 IL1RAPL1 INCENP INPP4A INTS6 INTS6L IQGAP2 IRAK4 ITGBL1 JADE3 JCAD KANSL1 KATNBL1 KCNK9 KCNMA1 KCNU1 KCNV1 KCP KDM6A KDR KHDRBS3 KIAA0319L KIRREL1 KLF4 KLHL13 KLHL29 KLHL33 KLHL34 KRABD4 KRR1 LANCL3 LDAH LDLRAD1 LMNB2 LMO1 LPCAT4 LPP LRFN2 LRIG1 LRIG3 LRP6 LSM10 LSMEM1 LY6D LY6E LY6H LY6L LYNX1 LYPD4 MAGEB1 MAGEB16 MAGEB2 MAGEB3 MAMDC2 MAMLD1 MANBA MAP3K15 MAP7D2 MAP7D3 MBTPS2 MC3R MCC MCF2 MED10 METRNL METTL15 MID1 MID1IP1 MMEL1 MMGT1 MMP16 MNS1 MOSPD1 MOSPD2 MRPL11 MRPL35 MSL3 MST1R MTCL1 MTLN MTM1 MTMR1 MTMR7 MX1 MYCBP2 MYLK4 MYRIP NAMPT NCALD NCOA3 NCR2 NDUFB11 NDUFB4 NEK6 NFKB1 NHSL2 NKAIN2 NKX2-5 NMBR NOS2 NPLOC4 NR0B1 NR1D2 NSUN6 NTM NTNG1 NUTM2G OAS2 OCRL OFD1 OMA1 OPRD1 OR13H1 OR52B4 OR52K1 OR5K4 OR6B2 OR6B3 OSBPL1A OSTF1 OTC OTOGL OTOS P2RX7 PABIR3 PALLD PARVG PCDH10 PCDH18 PCDH19 PCDHA1 PCDHA3 PCDHA9 PCDHB12 PCDHB15 PCDHB4 PCDHB5 PCDHGA1 PCDHGB1 PCDHGB3 PCDHGB5 PCLO PCOLCE2 PDHA1 PDK1 PDRG1 PDZD2 PEX14 PGRMC1 PGRMC2 PHACTR1 PHACTR3 PHEX PHKA2 PIN4 PLAC1 PLAGL1 PLEKHA1 PLSCR1 PM20D2 PNLIPRP1 PNMA6F POLRMT POTEC POU3F2 PPARGC1A PPM1K PPP2R1A PPP2R3A PRDX4 PRELID2 PREX2 PRG3 PRKD1 PRLR PRMT2IP PRPS2 PRR20A PRR32 PRRG1 PRSS16 PSMB1 PSPC1 PTCH2 PTCHD1 PTCHD4 PTPN4 PTPRF PTPRZ1 PWWP3A PXDNL PXMP4 RAB32 RAB33A RAB3C RAB9A RAI2 RANBP9 RAP1GDS1 RASAL3 RBM10 RBM19 RBM41 RBMX RBMX2 REM1 RESF1 RGN RGS6 RIN3 RIOK1 RIT2 RLIM RNLS ROPN1B RP2 RPA3 RPGR RPS4X RPS6KA3 RPTOR RTL4 RTL5 RTL6 RTL8A RTL8B RUMY3 SAGE1 SAR1A SASH3 SCAND3 SCGB2B2 SERPINE3 SGPP2 SH2B2 SH2D1A SH2D4A SH3BGR SH3KBP1 SHB SHCBP1 SHH SHISA2 SHISA6 SHLD1 SHROOM2 SHROOM4 SIGLEC12 SLA2 SLC13A1 SLC14A1 SLC15A4 SLC16A2 SLC18A1 SLC25A14 SLC25A26 SLC25A31 SLC2A14 SLC30A8 SLC35A1 SLC35G1 SLC52A1 SLC52A3 SLC7A13 SLC7A14 SLC9A6 SLC9A7 SLCO1B3 SLITRK2 SLURP1 SMARCA1 SMCO1 SMIM10 SMIM10L2A SMIM10L2B SMIM17 SMPX SMS SNRPN SNTB1 SOD2 SORBS2 SOX3 SP4 SPACA6 SPANXN1 SPATA17 SPATS1 SPOCK2 SPOCK3 SPON1 SRD5A2 SRPX SRPX2 SRSF3 SSTR4 STAG2 STK17B STMND1 STRBP SYCP1 SYCP2 SYNCRIP SYPL2 SYT11 SYT17 SYTL5 TAB3 TAF1B TAFA1 TAL2 TAS2R40 TASL TAX1BP1 TBC1D9 TBL1X TCEAL6 TCEANC TDRD15 TECRL TEKTL1 TENM1 TEX101 TEX13C TEX13D TFPI TGIF2LX THEM6 THOC2 TLE1 TLR8 TM9SF4 TMEM114 TMEM161A TMEM233 TMEM47 TMSB4X TNFSF14 TNFSF9 TNNI3K TNR TOMM40 TPBGL TPST1 TRAM1 TRIM24 TRIM43B TRPM4 TSPAN17 TSPAN7 TTC39C TTC6 TTC8 TWIST2 TYRP1 UBE2J2 UBE2NL UBE3A USP27X USP9X UTP14A VAT1L VAV1 VGLL1 VPREB1 VPS35L WASF3 WDPCP WDR3 WDR44 WDR97 WFS1 WNT7B WWC3 XAGE2 XDH XIAP XK XKR3 XKR4 XKR7 XPNPEP1 XPNPEP2 YTHDC1 YY2 ZBTB3 ZBTB8B ZCCHC12 ZDHHC9 ZFAT ZFP14 ZFP28 ZFP3 ZFP30 ZFP41 ZHX2 ZIC3 ZNF107 ZNF112 ZNF117 ZNF12 ZNF124 ZNF135 ZNF148 ZNF16 ZNF174 ZNF181 ZNF184 ZNF195 ZNF266 ZNF274 ZNF280B ZNF280C ZNF329 ZNF354C ZNF385B ZNF420 ZNF429 ZNF43 ZNF439 ZNF443 ZNF471 ZNF510 ZNF525 ZNF528 ZNF534 ZNF544 ZNF560 ZNF564 ZNF568 ZNF571 ZNF577 ZNF578 ZNF595 ZNF606 ZNF670 ZNF678 ZNF680 ZNF69 ZNF708 ZNF723 ZNF730 ZNF736 ZNF791 ZNF799 ZNF83 ZNF85 ZNF878 ZNF883 ZNF90 ZNF91 ZNF92 ZNF99 ZP4 ZSCAN1 ZSCAN30 ZSCAN5A

Column: NIHMS2125198-supplement-5.xlsx-S7_K_56CAG_H3K4me1_ChIP_seq-Unnamed_3
Genes (147): AGPAT4 AKAP4 ALCAM AMELX ANKRD30A APLN ARHGEF6 ASB1 ATP11C BCORL1 BMP15 CACNA2D3 CCDC181 CEACAM3 CHM CNKSR2 CNTN5 COL22A1 COPS9 CREB5 CT47A11 CXorf51B CXorf66 DDX53 DGKK DLG2 DMD DOCK11 DOK5 EPB41 EPM2A FAM135B FAM90A26 FBRSL1 FBXO33 FGF13 FPR3 FRMPD4 GAB4 GALNT9 GLUD2 GNAZ GPC1 GPIHBP1 GPM6B GRIA3 HCCS HLA-E HMX1 HTR2C IL13RA1 IL1RAPL1 IRAK4 ITFG1 KCNK9 KHDRBS3 KLHL13 LY6E LY6H LY6L MAGEB16 MAGEB2 MAMLD1 MBTPS2 MCCC1 MCF2 MID1 MOSPD1 MTCL1 MTM1 NFKB1 NHSL2 NR0B1 OFD1 OR6B3 OTC OTOS PCDHB15 PDK1 PHACTR3 PHEX PLAC1 PLSCR1 PRELID2 PTCHD1 PUS7L RASAL3 RTL8B RTN1 SGPP2 SH2D1A SH3BGR SHH SHROOM4 SLC52A3 SLC9A7 SLITRK2 SMIM10L2A SMPX SOD2 SOX3 SPANXN1 SRD5A2 SRD5A3 STAG2 STK17B STMND1 SYCP2 TEX13D TLR7 TMC5 TNFSF14 TNFSF9 TOP2B TSPAN17 TTC9B TWIST2 UBE2NL VAV1 XKR3 XPNPEP2 ZCCHC12 ZFP41 ZIC3 ZNF112 ZNF124 ZNF135 ZNF181 ZNF420 ZNF439 ZNF454 ZNF519 ZNF528 ZNF567 ZNF578 ZNF596 ZNF626 ZNF678 ZNF680 ZNF718 ZNF724 ZNF732 ZNF736 ZNF737 ZNF84 ZNF883 ZSCAN1

Column: NIHMS2125198-supplement-5.xlsx-S7_L_56CAG_H3K4me3_ChIP_seq-Unnamed_3
Genes (557): ABCG2 ABR ACADM ACTR3C ACTRT1 ADAM17 ADAM20 ADCY8 ADGRG2 ADGRL2 ADGRL4 AFF4 AGMO AGO1 AGPAT4 AIMP1 ALCAM ALDH1A2 ALG10B ALPP AMDHD1 ANKRD30A ANKRD30B APLN ARFGAP2 ARHGAP36 ARHGAP6 ARHGEF16 ARHGEF6 ASB9 ASMTL ATP11C ATP1A3 ATRNL1 B3GAT2 B3GNT2 BCL9 BCOR BCORL1 BEX4 BIRC3 BMP1 BMPER BTBD17 C10orf120 C1GALT1C1L C3 C5orf47 C5orf58 CACNA2D4 CAPZA3 CASP8 CATSPERE CAVIN4 CBLB CBLL2 CCDC125 CCDC181 CCM2L CCN2 CCNB3 CCNP CD163L1 CD8B2 CDAN1 CDC42EP3 CDCA7 CDCA7L CDH4 CEACAM3 CEACAM5 CELF2 CEP126 CFAP47 CFAP90 CGB2 CGREF1 CHAC2 CHD9 CHST7 CITED1 CLCN4 CLCN5 CLINT1 CLNK CNGA1 CNKSR2 CNTLN CNTNAP2 CNTNAP3B COL22A1 COL7A1 COLEC11 COMMD10 COMP COPS9 CPN1 CPNE8 CR1L CRACDL CRYBG3 CRYGD CSDC2 CSMD2 CSNK2A2 CST6 CT55 CT83 CTSO CXCL5 CXorf66 CYP27C1 CYSLTR2 DCK DDR2 DDX18 DDX53 DENND1B DES DGKK DIRAS3 DKK2 DLG2 DMD DMRT2 DNAJA4 DNAJB13 DNAJB2 DNAJC13 DOCK11 DYNLT3 DZANK1 EDEM3 EEA1 EGFL6 EIF4H ELF4 EML4 ENPP2 EPB41L3 EPS8L3 ERCC4 ETDC ETFA FA2H FAM120C FAM131A FAM135B FAM180A FAM47B FAM47C FAM90A26 FAM9C FAT1 FBRSL1 FER FGF13 FGF16 FIBIN FLNC FOLH1 FOXD4 FOXD4L5 FPR3 FRMPD4 FST FSTL5 FZD1 FZD9 G2E3 GAB4 GABRA5 GABRA6 GALNT9 GCNT2 GIMAP7 GLIS1 GLRA2 GLYATL2 GMPR GNG7 GOT2 GPIHBP1 GPM6B GPNMB GPR101 GPR141 GPR143 GPRASP3 GRIA3 GRIN2D GRIN3A GSE1 H1-1 H2AZ2 H2BC14 H2BC3 H3-7 H3C3 HCCS HDDC2 HHLA1 HINT1 HLA-E HMGB3 HMX1 HPRT1 HTR2C ICA1L ID1 IFNG IGLL5 IGSF1 IGSF11 IL13RA1 IL17C IL1RAPL1 IMPG1 INCENP IQSEC1 IQSEC2 IRAK4 ITGBL1 IVNS1ABP IZUMO2 JADE3 JAK2 JAKMIP2 KATNBL1 KAZN KBTBD2 KCNB2 KCNC4 KCNE2 KCNJ12 KCNK17 KCNK9 KCNN3 KCP KCTD3 KDR KHDRBS3 KLHL13 KLHL33 KLHL4 KRABD4 LACTBL1 LANCL3 LBR LGSN LMNTD1 LMO1 LRRC4C LRRN2 LSM10 LY6E LY6H LY6L LYNX1 LYNX1-SLURP2 MAFB MAGEB18 MAGEB2 MAGI1 MAML3 MAN2B1 MAP2 MAP3K7 MAP4K3 MBD3 MBTPS2 MCHR1 MDGA2 MEIG1 MFSD6 MID1 MID1IP1 MINAR1 MMEL1 MNS1 MOB4 MOCOS MORF4L2 MOS MOSPD1 MROH5 MRPL11 MRTFA MST1R MT1HL1 MTM1 MYH10 MYLK2 NAB1 NCR1 NET1 NHSL2 NKAIN1 NMS NOL4 NOL4L NR0B1 NR2F2 NRARP NRK NSD3 NSG1 NTN5 NUDT10 OPRD1 OR10G7 OR4E1 OR6B3 OTOS PABIR3 PABPC3 PCDH18 PCDHA1 PCDHA10 PCDHA3 PCDHA7 PCDHA9 PCDHB11 PCDHB12 PCDHB16 PCDHB3 PCDHB7 PCDHB8 PCDHGA1 PCDHGA4 PCDHGA5 PCDHGA8 PCDHGB1 PCDHGB3 PCDHGB5 PCIF1 PCNP PDE10A PDP1 PEBP4 PF4 PGBD5 PHACTR3 PHEX PIAS2 PIN4 PKP3 PLAC1 PLSCR1 PODNL1 POF1B POLRMT POTEC POTEE POU2AF2 PPARGC1B PPM1K PPP2R2A PRELID2 PRKAG2 PRMT6 PRPS2 PRRT1B PRSS16 PRSS3 PTCHD1 PTK2 PTN PTPRF PWWP3A PXDNL PXMP4 QSER1 RAB32 RAB3IP RAB6D RABGAP1L RABL2A RANBP17 RAP1GAP RASA3 RASAL3 RBM19 RBPJ REDIC1 REM1 REXO1 RGL3 RHOXF2B RLIM ROPN1B RPGR RTL5 RYK S100A6 S100Z SAAL1 SAMSN1 SCAND3 SCGB2B2 SETMAR SEZ6L SH2B3 SH2D1A SH3KBP1 SHCBP1 SHROOM2 SHROOM4 SLA2 SLC14A1 SLC1A3 SLC25A14 SLC2A14 SLC30A8 SLC52A3 SLC5A4 SLC9A7 SLCO1A2 SLCO4C1 SLITRK2 SLITRK6 SLURP1 SMARCA1 SMIM41 SMPX SMS SNRPE SNRPN SNTB1 SNX10 SNX29 SOX3 SPANXN1 SPATS1 SPOCK3 SRPX SRSF3 SSBP2 ST3GAL2 STAG2 STARD8 STK31 STMND1 STRIT1 STX11 SYCN SYCP1 SYCP2 SYT11 SYTL3 TAB3 TAF7L TBC1D9 TBL1X TCEAL5 TCEAL6 TCL1B TENM1 TENT2 TEX101 TEX13D TFPI THEM6 THOC2 TIAM2 TIMELESS TLL1 TM9SF4 TMEFF2 TMEM114 TMEM151B TMEM47 TMSB4X TNFSF14 TNFSF9 TNMD TNXB TPSD1 TRDN TRIM64B TRMT10C TRMT9B TRPC7 TRPM2 TRPM4 TRPS1 TSC22D1 TTLL9 TUBA3E TWIST2 TXNRD2 UGT8 USP29 USP6NL UTP14A UVRAG VAV1 VGLL2 VMA22 VRK2 WDR44 WFIKKN2 WFS1 WTIP WWC3 XK XKR3 XKR6 XPNPEP2 YBX1 ZBTB40 ZBTB5 ZCCHC12 ZFAND6 ZFP3 ZFP41 ZFP57 ZIC3 ZNF112 ZNF117 ZNF121 ZNF181 ZNF184 ZNF239 ZNF25 ZNF280B ZNF280C ZNF337 ZNF354C ZNF391 ZNF43 ZNF439 ZNF469 ZNF471 ZNF486 ZNF496 ZNF540 ZNF578 ZNF582 ZNF592 ZNF638 ZNF667 ZNF678 ZNF717 ZNF726 ZNF736 ZNF761 ZNF765 ZNF83 ZNF85 ZNF860 ZNF883 ZNF90 ZSCAN1 ZSCAN12 ZSCAN30 ZWINT

Column: NIHMS2125198-supplement-5.xlsx-S7_M_56CAG_H3K27Ac_ChIP_seq-Unnamed_3
Genes (106): ACTRT1 ADGRG2 AIFM1 ARHGEF6 ATP11C CBLL2 CD40LG CDCA7L CDKAL1 CHST7 COL22A1 DCP2 DDX18 DDX53 DGKK DMD DNAJC13 DOCK11 DOCK7 FAM135B FAM47A FAM90A26 FAM9C FHL1 GLRA2 GPM6B GPR119 GPR143 GRIA3 HNRNPF HPRT1 HTR2C IRAK4 JADE3 KHDRBS3 KLHL13 KLHL34 KLHL4 KRABD4 LY6E MAGEB2 MAP2 MAP3K15 MAP7D3 MBTPS2 MID1 MOSPD1 MTM1 MTMR1 NBAS NFKB1 OR5H2 PABIR3 PHKA2 PIN4 PLAC1 PPM1K PRDX4 PRRG1 PTCHD1 RAB9A RGN RPGR RPS4X RPS6KA3 RTL5 SH2D1A SHROOM4 SLC25A14 SLC52A3 SLC9A7 SMARCA1 SMPX SMS SNRPN SOX3 SREK1IP1 STAG2 SYT11 TAB3 TENM1 TEX13C TEX13D TMEM47 TRAPPC2 UBA1 UVRAG WDR44 WWC3 XKR3 YME1L1 ZCCHC12 ZIC3 ZNF135 ZNF280B ZNF280C ZNF471 ZNF486 ZNF528 ZNF560 ZNF578 ZNF678 ZNF736 ZNF875 ZSCAN1 ZSCAN5A

Column: NIHMS2125198-supplement-5.xlsx-S7_N_56CAG_H3K27me3_ChIP_seq-Unnamed_3
Genes (150): A3GALT2 AFDN ALCAM ALPP ANKRD30B ARAF ARHGEF16 ASMTL ASPG ATG101 BCOR BCORL1 BEX4 C1QTNF9B C3 C8orf82 CAPN2 CCDC177 CCDC33 CCDC68 CCKBR CD8B2 COL11A1 COL22A1 COPS9 CR1L CRYBB3 CXorf51B CYP1B1 CYP2A7 DBX1 DDX18 DENND1A DNAJB13 DNAJB2 DUSP6 DUXA EEF2KMT ERCC6L ERICH1 ETFA ETV4 FABP7 FAM135B FAT1 FOLH1 FZD2 GAB4 GABRA5 GATB GCNT2 GMPR HLA-E HMG20B HMX1 HTR2C KCNK9 KCP KLHL33 LHFPL6 LRRN2 LY6H LY6L MAGEA11 MAP3K13 MOS MST1R MT4 MYF6 NACC2 NAV2 NKX3-2 NOL4L PARD6G PCGF5 PHACTR3 PIM3 PKIB PLEKHG4B PM20D2 PODNL1 POTEC PRRT1B PRXL2A PTCHD1 RABL2A RANBP3L RASA3 REM1 ROPN1B RTBDN SCAND3 SCRT2 SERBP1 SETD7 SHCBP1 SLC14A1 SLC16A7 SLC30A8 SLC9A3 SLFN12 SLITRK2 SPANXN1 SPATS1 SRPX STMND1 SYCP1 TAF7L TAL1 TARS1 TCEAL6 TCF7L1 TCP11 TFPI TGIF2LX TMEM121 TMEM151B TNFSF14 TPBGL TPSD1 TRABD TREM1 TRPM2 TTC6 TXN2 WFS1 WTIP ZDBF2 ZFP28 ZFP3 ZFP41 ZNF135 ZNF316 ZNF329 ZNF43 ZNF454 ZNF469 ZNF473 ZNF567 ZNF596 ZNF606 ZNF649 ZNF699 ZNF717 ZNF75D ZNF808 ZNF84 ZNF878 ZNF879 ZSCAN30

Column: NIHMS2125198-supplement-5.xlsx-S7_O_72CAG_RNA_seq-Table_S7
Genes (836): AACS AADACL3 ABCC1 ABHD12B ABHD3 ABHD4 ABI2 ABTB3 ACAA1 ACAD10 ACAN ACOXL ACSL1 ACSL6 ACTN1 ACVR1B ADA2 ADAM23 ADAMTS2 ADCK2 ADCY2 ADCY6 ADGRE2 ADGRF3 ADGRG2 ADGRV1 ADM2 ADORA2B AFG3L2 AGO2 AGPAT4 AGR3 AK3 AKNA ALDH1A3 ALDH1L2 AMPD2 ANK1 ANKRD36 ANKRD36C ANKRD65 ANKS1A ANO9 ANOS1 ANXA1 ANXA2 AP1S2 AP3B2 AP3S2 APOBEC4 APOL6 ARHGAP29 ARHGAP32 ARHGEF3 ARID1A ARID1B ARV1 ASB2 ASCC3 ASPNAT ATAD3A ATF6 ATF7 ATG101 ATN1 ATOSB ATP11A ATP1A2 ATP1B1 ATRN ATXN2L AURKB AUTS2 B9D1 BCL9 BCLAF3 BDH1 BEND7 BHLHE41 BICRAL BLACAT1 BMAL1 BMERB1 BNC2 BRAF BRD10 BTAF1 C12orf56 C1QA C1QB C1orf159 C2orf15 C2orf68 CA11 CA14 CA4 CACNA2D2 CACNG4 CADPS2 CALCRL CALD1 CAPN2 CARD11 CARD8 CASP2 CAV1 CBLN1 CBX5 CBX6 CCDC106 CCDC110 CCDC167 CCDC68 CCDC86 CCDC90B CCM2L CCNB1 CCNE1 CCNY CCR9 CD300A CD46 CD74 CD99L2 CDA CDC50B CDH18 CDIP1 CDK19 CDS1 CDYL2 CELSR3 CEP83 CFAP20DC CHD2 CHIC1 CHML CHMP4C CHODL CIMAP3 CIMIP2C CITED1 CLDN12 CLGN CLOCK CLTRN CMTM4 CNKSR2 CNOT6 CNP CNTN2 COBLL1 COL4A3 COL6A3 COL7A1 COMMD3 CORO1C COXFA4L2 CP CPO CPS1 CPT2 CR1L CRABP1 CREB3L2 CRMP1 CRNKL1 CSMD1 CSMD2 CSNK1A1 CSPG4 CSPG5 CSRNP3 CST1 CST6 CST9 CTDSP2 CTSV CUTC CUX1 DAB1 DAG1 DAPK3 DCX DDX39A DENND5B DESI1 DGKH DHRS2 DHRSX DHX29 DLC1 DLGAP3 DNAAF2 DNAH11 DNASE1 DNM1 DNTTIP1 DPEP1 DPY19L3 DPYD DYRK2 DZIP1 E2F3 EBNA1BP2 ECHDC3 EFNB1 EGFL6 EHBP1L1 EHD4 EIF1 EIF1AX EIF2AK4 EIF2B3 EIF2B4 EIF2B5 EIF4EBP2 ELF1 ELK4 ELOVL1 ENOSF1 EOGT EP300 EPAS1 EPHA2 EPHX1 ERAP1 ERC1 ERCC5 ERO1A ERRFI1 ETV2 EXD3 EXOC1 EXOSC4 F8 FADD FAM171B FAM20B FAM50A FAT2 FBLIM1 FBXL15 FBXL20 FBXL5 FIGN FKBP2 FKBP9 FKTN FNDC3A FOXB1 FOXK1 FOXRED2 FRAS1 FRAT2 FREM2 FRMD6 FRY FUT1 FZD3 GAA GAL GALE GALNT7 GAN GAP43 GARRE1 GAS7 GATM GDPD5 GEM GEMIN5 GFRA1 GLCE GLI3 GLIPR1L1 GLS2 GMPPB GNB2 GNB5 GON7 GPATCH2L GPR137 GPR148 GPRASP2 GPRC6A GRIK5 GRM1 GSS GTF2H1 H2AC20 H3C12 H4C16 H4C4 HACL1 HECW1 HEG1 HENMT1 HERC5 HERPUD1 HERPUD2 HES3 HHIP HIC2 HID1 HIP1 HIPK2 HIVEP1 HK2 HLA-DQB1 HMBOX1 HMCN2 HMGA2 HPSE HRH2 HS2ST1 HSPB1 HSPB7 HYCC1 ICA1 IDS IER3 IFT70B IGF2BP1 IGF2BP2 IGFBP3 IGFBP4 IHO1 IKZF2 IKZF4 IMMP1L INO80D INSM1 INTU IQCF1 IRAK4 IRX2 ITGB3BP ITGB5 IZUMO2 JDP2 KANSL1 KAT6A KBTBD11 KCNG1 KCNG3 KCNJ3 KCNK7 KDM3B KDM6B KHDRBS3 KIAA0232 KIAA0513 KIAA1958 KIFC3 KLHDC7A KLHL15 KLHL3 KMT2A KMT2C KMT2D KMT2E KRT8 KSR2 LACTB LAGE3 LAMA3 LCLAT1 LCOR LGALS3BP LGI2 LHFPL2 LIPA LMCD1 LNPK LPGAT1 LRFN4 LRFN5 LRIG3 LRRC17 LRRC47 MACROH2A1 MAD2L2 MAGEE1 MAGEF1 MAGEL2 MAP1LC3C MAP2 MAP3K11 MAP3K9 MARCHF1 MARCHF6 MAT1A MAVS MBNL3 MBOAT1 MCUB MDM4 MEGF10 MICOS10 MLLT10 MLLT6 MMRN2 MMS22L MOB1B MOCOS MOXD1 MRGPRF MROH6 MRS2 MST1 MTCL2 MTHFD1 MTX3 MUC13 MUC4 MYH2 MYLIP MYMX MYOF MZF1 MZT2A N4BP2L2 NAA20 NABP1 NAT1 NAV1 NCOA7 NDNF NDRG2 NDUFA8 NDUFB4 NECTIN4 NEXMIF NFAT5 NIN NLGN4X NLRC5 NLRP1 NLRP13 NMNAT1 NOP9 NOS1AP NOS2 NPIPB5 NPTX1 NR1D2 NRG3 NRP1 NRP2 NSUN2 NTMT1 NTNG1 NTS NUDT15 NUDT4 NUP210 NUP214 OBI1 OLFM2 OLR1 OR10K1 OR1L1 OSBPL10 OTUD3 OXCT2 OXTR PABPC5 PADI1 PAG1 PAH PALM3 PAQR5 PARM1 PARP1 PC PCDH17 PCDHGB1 PCLAF PCMT1 PCSK1N PDE6B PDE8A PDGFRA PDGFRL PDK1 PDLIM3 PDRG1 PEAK1 PFKP PGAP1 PHF21A PHGDH PHIP PIGU PIK3AP1 PIK3C2B PIK3R1 PKHD1 PKIB PKP3 PLA2G4C PLA2G7 PLAAT4 PLAG1 PLCB4 PLEKHA1 PLEKHF2 PLK3 PLP1 PLPPR2 PLPPR4 PNMA1 PODXL PODXL2 POGZ POMK POU2F1 POU3F2 PPP1R14B PPP1R16B PPP1R3B PPP2R2B PRDM2 PRKAA2 PRKCB PRKCD PROSER1 PSMD1 PSMD5 PSTK PTCH1 PTPN3 PTPN4 PTPRM PTPRZ1 PTTG1IP PURB PUSL1 PWP1 PXMP4 PYCR1 R3HDM1 RAB2B RAB31 RAB33A RABGAP1L RAC1 RAC3 RAD51C RALGDS RAPH1 RASGRF2 RASSF6 RBFOX3 RBM10 RBM12B RBM33 RBMX RCAN1 RCE1 REL RFFL RFX7 RGS5 RHOH RIGI RIT2 RMC1 RNASE11 RNASE8 RNF152 RNF157 RNF26 RNFT2 RPRD2 RPS6KA1 RPS6KA2 RRAGA RRM2B RTL5 RTN2 RUBCNL RUNX1T1 RWDD2B RYR2 S100A10 SAA1 SAAL1 SACK1D SALL1 SAMD4B SAMTOR SARM1 SCAI SCD SCN8A SCRN1 SDK1 SEMA4A SEPHS2 SEPTIN3 SERPINE2 SERPINF1 SETD3 SETD5 SFN SFT2D3 SGK3 SH3BGR SHANK2 SHC2 SHC3 SHISAL1 SHMT2 SIPA1 SIT1 SKIDA1 SLC19A1 SLC24A2 SLC25A37 SLC2A14 SLC2A3 SLC32A1 SLC34A2 SLC36A1 SLC37A1 SLC41A3 SLC43A1 SLC47A1 SLC4A7 SLC6A11 SLC6A9 SLC71A2 SLC7A11 SLC9A1 SLFN12 SLITRK3 SLX4 SMARCA2 SMARCC1 SMC1A SMC6 SMCHD1 SMOC2 SMPD3 SMTN SNCG SNX33 SORL1 SOS1 SOX3 SPATA13 SPATA3 SPATS2 SPDYE2B SPEN SPHK1 SPIRE1 SPMIP3 SPOPL SPP1 SPRED2 SPTB SPTLC1 SREBF2 SRGAP2 SRRM1 SRRM2 SRRM4 ST6GAL1 ST8SIA5 STAC STAM2 STAP2 STK38L STN1 STOX2 STXBP5L SUCLA2 SULT1B1 SUSD5 SYNDIG1 SYNGAP1 SYP SYT14 SYTL2 SYTL5 SZT2 TAPBP TAS1R1 TBC1D20 TBC1D23 TCEAL5 TCEAL9 TCN2 TEAD1 TEAD3 TEF TEK TET1 TEX13C TGOLN2 THAP2 THBD THEM6 THOC6 TIAL1 TIMELESS TLE1 TLK1 TLL2 TM4SF18 TMEM131 TMEM132B TMEM164 TMEM181 TMEM196 TMEM229B TMEM245 TMEM254 TMEM268 TMEM33 TMT1A TNFRSF10C TNFRSF10D TNKS TNRC6B TOMM20 TOMM7 TOP6BL TPBG TPCN2 TRAFD1 TRAPPC3L TRAPPC6A TRERF1 TRIB1 TRIM25 TRIM38 TRIML2 TRIOBP TRPM4 TSLIG3B TSPAN14 TSPAN7 TTBK2 TTC13 TTC17 TTC28 TTC3 TTC39C TUBA4A TUBB2A TULP3 TWIST1 TWIST2 TXNDC9 UBE2T UGT2A1 UHMK1 UNC13A UNC45A UNC80 UPP1 UQCRH USP32 UTP6 UTRN UXS1 VANGL2 VASH2 VAV1 VEGFA VEGFB VLDLR VSTM2A VSTM4 VWDE WASF2 WDFY1 WDPCP WDR1 WDR74 WFDC2 WFIKKN2 WIF1 WNK1 WNT2B WNT3 XCR1 XKR7 XYLT1 YPEL1 YWHAH ZBED11 ZBTB10 ZBTB21 ZBTB44 ZC3H12B ZFP3 ZFP62 ZKSCAN1 ZKSCAN8 ZMAT1 ZNF285 ZNF302 ZNF333 ZNF334 ZNF41 ZNF417 ZNF439 ZNF441 ZNF449 ZNF518B ZNF532 ZNF562 ZNF622 ZNF646 ZNF652 ZNF695 ZNF699 ZNF704 ZNF718 ZNF737 ZNF77 ZNF805 ZNF835 ZNF879 ZNHIT2 ZNRD2 ZSCAN2 ZSCAN20 ZSWIM3 ZSWIM6 ZYX

Column: NIHMS2125198-supplement-5.xlsx-S7_O_72CAG_RNA_seq-Unnamed_5
Genes (1181): AACS AADACL3 ABCA3 ABCC1 ABHD12B ABHD2 ABHD3 ABHD4 ABI2 ABTB3 ACAA1 ACAD10 ACAN ACHE ACOT9 ACOXL ACSL1 ACSL6 ACTG2 ACTN1 ACTR3C ACTRT3 ACVR1B ADA2 ADAM23 ADAMTS2 ADCK2 ADCY2 ADCY6 ADCY8 ADGRE2 ADGRV1 ADM2 ADM5 ADORA2B ADRA2A AFAP1 AFAP1L2 AFG3L2 AFMID AGO2 AGPAT4 AIFM1 AK3 AKNA ALDH1A3 ALDH1L2 ALDH2 ALDH6A1 ALG10B ALMS1 AMPD2 AMT ANK1 ANKRD36 ANKRD36C ANKRD65 ANKS1A ANO9 ANOS1 ANXA1 ANXA2 AP1S2 AP3B2 AP3S2 APLN APOL6 APOOL ARHGAP18 ARHGAP29 ARHGAP32 ARHGAP40 ARHGEF3 ARHGEF6 ARID1A ARID1B ARL10 ARNT2 ARRB1 ARSL ASB2 ASCC3 ASH1L ASNS ASPNAT ASS1 ASXL1 ATAD3A ATCAY ATF6 ATF7 ATG101 ATG3 ATN1 ATOSB ATP11A ATP11C ATP1A2 ATP1B1 ATRN ATXN2L AURKB AURKC AUTS2 B9D1 BAMBI BAX BBS9 BCAT1 BCHE BCL9 BCLAF3 BCORL1 BDH1 BEND7 BHLHE41 BHMT BICRAL BLACAT1 BLTP3A BLVRA BMAL1 BMERB1 BNC2 BRAF BRD10 BST2 BTAF1 BTBD10 C10orf88 C12orf56 C14orf132 C1S C1orf159 C1orf226 C2orf15 C2orf68 C3 C5orf63 CA10 CA11 CA14 CA2 CA4 CABP1 CACNA2D2 CACNG4 CADPS2 CALB1 CALCRL CALD1 CAPN2 CAPN6 CARD11 CARD8 CARMIL1 CASP2 CAV1 CAV2 CBLN1 CBR1 CBR3 CBX5 CBX6 CCDC110 CCDC125 CCDC167 CCDC177 CCDC68 CCDC80 CCDC86 CCDC90B CCKBR CCM2L CCNA1 CCNB1 CCND1 CCNE1 CCNY CD164 CD177 CD300A CD46 CD74 CD99L2 CDA CDC50B CDH13 CDH18 CDH2 CDIP1 CDK19 CDK6 CDS1 CDYL2 CELSR3 CEND1 CEP83 CER1 CFAP20DC CGAS CHAC1 CHD2 CHD7 CHGA CHIC1 CHML CHMP4C CHODL CHST2 CHST7 CHSY3 CIDEB CIMAP3 CITED1 CKB CLCN4 CLCN5 CLDN11 CLDN12 CLEC7A CLGN CLOCK CLRN1 CLTRN CMC1 CMTM4 CNKSR2 CNN1 CNOT6 CNP CNR1 CNTN1 CNTN2 CNTNAP1 COBLL1 COL11A1 COL26A1 COL4A3 COL4A5 COL6A3 COL7A1 COL8A1 COMMD3 COMT CORO1C COXFA4L2 CP CPNE7 CPO CPS1 CPT1A CPT1C CPT2 CR1L CRABP1 CREB3L2 CRMP1 CRNKL1 CRYGD CSMD1 CSMD2 CSNK1A1 CSPG5 CSRNP3 CST1 CST6 CTDSP2 CTSV CUTC CUX1 CUZD1 CXCL6 CXorf38 CYRIA DAPK3 DCX DDB2 DDR2 DDX39A DDX6 DENND5B DESI1 DGKH DGKK DHRS2 DHRSX DHX29 DISP1 DLC1 DLGAP3 DNAAF2 DNAH11 DNASE1 DNM1 DNTTIP1 DOCK11 DPEP1 DPP7 DPPA3 DPY19L3 DPYD DTWD2 DUSP4 DYNC2H1 DYRK2 DZIP1 E2F3 EBNA1BP2 ECHDC3 EFNB1 EGFL6 EGLN3 EHBP1L1 EHD4 EID3 EIF1 EIF1AX EIF2AK4 EIF2B3 EIF2B4 EIF2B5 EIF4EBP2 ELAVL4 ELF1 ELF4 ELK4 ELOVL1 ENOSF1 ENPP2 ENTPD4 EOGT EP300 EPAS1 EPHA2 EPHB6 EPHX1 EPS8L2 ERAP1 ERC1 ERCC5 ERICH5 ERO1A ERRFI1 ETV2 EVC EXD3 EXOC1 EXOSC4 F8 FABP5 FADD FAM120C FAM171B FAM20B FAM50A FAT2 FBLIM1 FBXL15 FBXL20 FBXL5 FBXO2 FERMT2 FGF13 FGFR3 FHIT FHL1 FIGN FKBP9 FKTN FLVCR1 FNDC3A FOXB1 FOXK1 FOXRED2 FRAS1 FRAT2 FREM2 FRG1 FRMD6 FRY FUT1 FZD2 FZD3 GAA GAL GALE GALNT7 GAN GAP43 GARRE1 GAS6 GAS7 GATAD2B GATM GDF3 GDPD5 GEM GEMIN5 GFRA1 GK GLCE GLI3 GLS2 GMPPA GMPR2 GNB2 GNB5 GNG3 GON7 GPATCH2L GPR50 GPRASP2 GPRASP3 GRIA3 GRIK5 GRM1 GRPR GSS GTF2E1 GTF2H1 H2AC20 H3C12 H4C4 H4C9 HACL1 HAPLN3 HAS2 HCCS HECW1 HENMT1 HERC5 HERPUD1 HERPUD2 HES3 HEYL HHIP HHLA1 HIC2 HID1 HIP1 HIPK2 HIVEP1 HK2 HLA-DQB1 HMBOX1 HMCN2 HMGA2 HMOX2 HPGD HPSE HRH2 HS2ST1 HSPB1 HTR1D HTT HYCC1 HYI IAH1 ICA1 IDS IER3 IFIT2 IFIT3 IGDCC3 IGDCC4 IGF1R IGF2BP1 IGF2BP2 IGFBP3 IGFBP4 IKZF2 IKZF4 IL13RA1 IL17RD IMMP1L INHBE INO80D INPP5D INTS6L INTU IRAK4 IRS4 IRX2 ITGA3 ITGB3BP ITGB5 IZUMO2 JADE3 JAKMIP3 JDP2 JRK KANSL1 KAT6A KBTBD11 KCNB1 KCNG1 KCNG3 KCNJ3 KDM3B KDM6B KHDRBS3 KIAA0232 KIAA0513 KIAA1549 KIAA1958 KIF19 KIFC3 KLHDC7A KLHDC8A KLHL13 KLHL15 KLHL3 KMT2A KMT2C KMT2D KMT2E KRT8 KSR2 LACTB LAGE3 LAMA3 LAMA4 LARP1B LAYN LBH LCLAT1 LCOR LCP1 LEFTY1 LEFTY2 LGALS3BP LGI2 LHFPL2 LHFPL4 LIPA LMCD1 LMNA LNPK LNX1 LPGAT1 LRFN5 LRIG1 LRIG3 LRRC17 LRRC34 LRRC47 LY6E LYNX1 MACROH2A1 MAD2L2 MAGEB17 MAGEE1 MAGEF1 MAGEL2 MAP1LC3C MAP2 MAP3K15 MAP3K9 MAP7D3 MARCHF1 MARCHF6 MAT1A MAVS MBNL3 MBOAT1 MCAM MCUB MDM4 MEGF10 MEGF8 MEIOC MEIS3 MEX3A MFGE8 MFSD6 MIMS2 MITF MLLT10 MLLT6 MLPH MME MMGT1 MMS22L MOCOS MOXD1 MPV17L MRGPRF MROH6 MRS2 MSC MSI2 MT-ND1 MTCL2 MTHFD1 MTM1 MTX3 MUC4 MYH2 MYLIP MYMX MYOF MZF1 N4BP2L2 NABP1 NACAD NAGS NAT1 NAV1 NAV3 NCOA7 NDRG2 NDUFA8 NDUFB11 NDUFB4 NEBL NECTIN4 NEXMIF NFAT5 NGFR NHLRC2 NHSL2 NIN NKTR NKX3-2 NLGN4X NLRC5 NLRP1 NMU NOL4L NOP9 NOS1AP NOS2 NOX4 NPIPB5 NPTX1 NR1D2 NR5A2 NR6A1 NRG3 NRK NRP1 NRP2 NSD2 NSG1 NSUN2 NTMT1 NTNG1 NTS NUDT12 NUDT15 NUP210 NUP214 OBI1 OBSCN OCRL OFD1 OGT OLFM2 OSBPL10 OSTF1 OTUD3 OTX2 OVCH2 OXCT2 OXTR PABPC4L PABPC5 PADI1 PADI2 PAG1 PAH PALM3 PAPLN PAQR5 PARM1 PARP1 PCBP2 PCDH17 PCDHGA10 PCDHGB1 PCDHGB4 PCED1A PCK2 PCLAF PCMT1 PCSK1N PCSK5 PDE12 PDE4B PDE4D PDE6B PDE8A PDGFC PDGFRA PDGFRL PDK1 PDLIM3 PDRG1 PEAK1 PFKP PGAP1 PHF21A PHGDH PHIP PIEZO2 PIGU PIK3AP1 PIK3C2B PIK3R1 PIN4 PIP5K1B PIPOX PIWIL2 PKDCC PKHD1 PKIB PKP2 PKP3 PLA2G4A PLA2G4C PLA2G7 PLAAT3 PLAAT4 PLAAT5 PLAG1 PLAGL2 PLAU PLCB4 PLCXD1 PLD1 PLEKHA1 PLEKHF2 PLEKHH1 PLK3 PLP1 PLPPR2 PLPPR4 PNMA1 PODXL PODXL2 POGZ POLR2A POMK POTEF POU2F1 POU3F2 PPL PPM1K PPP1R16B PPP2R2B PRDM14 PRDM2 PRKAA2 PRKCB PRKCD PRKCH PRKCI PROCR PROSER1 PRRC2B PRTG PSAT1 PSMD5 PSTK PTCH1 PTGER3 PTPN3 PTPN4 PTPRJ PTPRN PTPRZ1 PTTG1IP PURB PUSL1 PWP1 PXMP4 PYCR1 QNG1 QPCT QSER1 R3HDM1 RAB28 RAB2B RAB31 RAB33A RABGAP1L RABL3 RAC1 RAC3 RAD51C RADX RAI2 RALGDS RAPH1 RASAL2 RASGRF2 RASSF6 RBFOX3 RBM10 RBM12B RBM33 RBMX RCAN1 REL RFFL RFLNB RFX1 RFX7 RGS2 RGS4 RGS5 RHOH RIGI RIMS3 RIT2 RMC1 RNF128 RNF144B RNF152 RNF157 RNF182 RNFT2 ROR2 RORA RP2 RPL36A RPRD2 RPS4X RPS6KA1 RPS6KA2 RPS6KA3 RRAGA RRM2B RTL5 RTN2 RTP1 RUBCNL RUNX1T1 RWDD2B RXRB RYR2 S100A10 SAAL1 SACK1D SALL1 SALL3 SAMD4B SAMTOR SARM1 SCD SCML2 SCN8A SCRN1 SDC1 SDC2 SDK1 SEL1L3 SEMA4A SEPHS2 SEPTIN3 SERPINE2 SERPINF1 SETD3 SETD4 SETD5 SFN SFRP1 SGK3 SH2D3A SH2D3C SH3BGR SH3KBP1 SHANK2 SHC2 SHC3 SHISAL1 SHMT2 SHROOM4 SIPA1 SIT1 SKIDA1 SLC13A3 SLC15A2 SLC16A2 SLC1A5 SLC22A3 SLC24A2 SLC25A36 SLC25A37 SLC29A3 SLC2A14 SLC2A3 SLC32A1 SLC34A2 SLC36A1 SLC37A1 SLC39A8 SLC41A3 SLC43A1 SLC44A5 SLC47A1 SLC4A7 SLC6A11 SLC6A9 SLC71A2 SLC7A1 SLC7A11 SLC7A14 SLC9A1 SLC9A6 SLC9A7 SLFN12 SLITRK3 SLITRK4 SLX4 SMARCA1 SMARCA2 SMC1A SMC6 SMCHD1 SMIM10L2A SMIM24 SMOC2 SMPD3 SMTN SNCG SNRPA1 SNX10 SOAT1 SOCS7 SORL1 SOS1 SOX15 SOX3 SP140 SP8 SPART SPATA13 SPATS2 SPEN SPHK1 SPIDR SPIRE1 SPON1 SPOPL SPP1 SPRED2 SPSB2 SPTB SPTLC1 SRD5A3 SREBF2 SRGAP2 SRPX SRRM1 SRRM2 SRRM4 ST6GAL1 ST8SIA5 STAC STAG2 STAM2 STAP2 STC2 STK17A STK38L STMN4 STN1 STXBP5L SUCLA2 SULF2 SYN3 SYNDIG1 SYNE1 SYNE4 SYNGAP1 SYNGR3 SYP SYT11 SYT14 SYT4 SYT9 SYTL2 SYTL5 SZT2 TAB3 TAGLN2 TAPBP TBC1D20 TBC1D23 TBC1D9 TCEAL3 TCEAL4 TCEAL5 TCEAL6 TCEAL7 TCEAL9 TCEANC TCHP TCN2 TEAD1 TEAD3 TEF TEK TENM1 TENM4 TESMIN TET1 TET2 TET3 TEX13C TFAP2C TGOLN2 THBD THBS4 THEM6 THOC6 THRB TIAL1 TIAM1 TIMELESS TLCD1 TLE1 TLK1 TLL2 TM4SF18 TM9SF4 TMEFF2 TMEM123 TMEM131 TMEM132B TMEM151A TMEM164 TMEM181 TMEM229B TMEM245 TMEM254 TMEM268 TMEM33 TMT1A TNKS TNRC6B TOMM7 TOX TPBG TPCN2 TPP1 TRAFD1 TRAPPC6A TRDN TRERF1 TRIM25 TRIM32 TRIM38 TRIML2 TRIOBP TRIP10 TRPC4 TRPM2 TRPM3 TRPM4 TSLIG3B TSPAN14 TSPAN7 TTBK1 TTBK2 TTC13 TTC17 TTC28 TTC3 TTC39C TUBA4A TUBB2A TUBB6 TULP3 TUSC1 TWIST1 TWIST2 TXNDC9 TXNRD2 UBE2T UBN2 UHMK1 UNC13A UNC45A UNC80 UPP1 USP27X USP3 USP32 UTP14A UTP6 UTRN UXS1 VANGL2 VASH2 VAV1 VEGFA VLDLR VSTM2A VSTM4 VWDE WASF2 WDFY1 WDPCP WDR1 WDR45 WDR74 WFDC2 WIF1 WNK1 WNT2B WNT3 WNT5A WWC3 XIAP XKR7 XYLT1 YPEL1 YWHAH ZBED11 ZBTB10 ZBTB44 ZC3H12B ZCCHC12 ZDHHC9 ZFHX2 ZFP28 ZFP3 ZFP41 ZFP62 ZIC3 ZKSCAN1 ZKSCAN8 ZMAT1 ZMYM5 ZNF114 ZNF135 ZNF239 ZNF280C ZNF285 ZNF302 ZNF333 ZNF334 ZNF41 ZNF439 ZNF441 ZNF460 ZNF471 ZNF485 ZNF516 ZNF518B ZNF532 ZNF558 ZNF559 ZNF562 ZNF563 ZNF57 ZNF626 ZNF646 ZNF652 ZNF664 ZNF682 ZNF695 ZNF699 ZNF704 ZNF718 ZNF737 ZNF738 ZNF77 ZNF805 ZNF835 ZNF879 ZNF880 ZNHIT2 ZSCAN2 ZSCAN20 ZSWIM3 ZSWIM6 ZYX
